Paper: PMC8103571
Gene lists read by software from the paper's tables and supplementary files (Rummagene). Names were converted to human gene symbols, whatever the organism studied; row order is not kept.

Column: 12935_2021_1954_MOESM10_ESM.docx-0-Gene_Name
Caption: Fold-changes were calculated by the 2−ΔΔCt method. Primer information is shown in Additional file **10**  Additional file 10: Table S4. Sequences of primers
Genes (8): ALDOB, EGFR, FOXO3, GAPDH, GPC1, SDC4, SLC2A3, VEGFA
